Paper: PMC10605255
Source: Rummagene, which extracts columns of genes from supplementary tables. Genes are given as human symbols even where the study used another organism, and not in the table's order.

Column: curroncol-30-00668.nxml--Symbol
Caption: association with the primary site (GSE > 0.25 and p-value > 1.38 × 10−4) (**Table 10**)  WGCNA identified gene significance (GSE), gene-significance p-value (GSP), and gene module membership score (GMM) of the six gene features of the primary site modelGABBR2SYT16SGPP1TAF1A-AS1LOC100129434DPP6
Genes (9): C19orf12, DPP6, DRAM1, FAR2, GABBR2, OGG1, SGPP1, SIDT1, SYT16
